Paper: PMC12138167
Gene lists read by software from the paper's tables and supplementary files (Rummagene). Names were converted to human gene symbols, whatever the organism studied; row order is not kept.

Column: FEBS-292-2823-s001.pdf-3-Gene
Genes (5): BAX, BBC3, PMAIP1, RPS13, TCEAL1

Column: FEBS-292-2823-s001.pdf-4-Gene_name
Genes (5): HSPA1A, STUB1, UCHL5, USP5, USP9X
